Gene lists read by software from the paper's tables and supplementary files (Rummagene). Names were converted to human gene symbols, whatever the organism studied; row order is not kept.

Genes (101): ADGRE5, ADORA3, ALCAM, APP, CCL20, CCL3, CCL3L3, CCL5, CCL7, CCL8, CCR1, CCR4, CCR5, CD2, CD22, CD28, CD40, CD40LG, CD47, CD55, CD58, CD70, CD72, CD86, CD8A, CD8B, CD99, CLEC2B, CLEC2D, CR2, CSF1, CTLA4, CXCL10, CXCL9, CXCR3, DLL3, DPP4, FASLG, FCER2, HAVCR2, HLA-F, HLA-G, ICAM1, ICAM2, ICAM3, IFNGR1, IFNGR2, IL10, IL15, IL2, IL2RA, IL2RB, IL2RG, IL7, IL7R, ITGA1, ITGA4, ITGA5, ITGAL, ITGAM, ITGAX, ITGB1, ITGB2, KLRB1, KLRC1, KLRD1, KLRF1, LAIR1, LCK, LILRB1, LILRB2, LTA, LTBR, MRC1, NCR3, PECAM1, PILRA, PLAUR, PTPRC, PVR, SELL, SELPLG, SEMA4D, SIGLEC10, SIRPA, SIRPG, SPN, TGFBR1, TGFBR2, TGFBR3, TNF, TNFRSF10A, TNFRSF10B, TNFRSF13B, TNFRSF13C, TNFRSF14, TNFRSF17, TNFRSF1A, TNFRSF1B, TNFSF13B, TNFSF14
Column: 41467_2022_29450_MOESM10_ESM.xlsx-cellphone_twins-Unnamed_4
Caption: populations of immune cells: B cells (including naïve and memory B cells), CD4+ and CD**8**  Supplementary Data 8

Paper: PMC8975885 (part 8 of 8)
